Paper: PMC11190713
Source: Rummagene, which extracts columns of genes from supplementary tables. Genes are given as human symbols even where the study used another organism, and not in the table's order.

Column: mmc2.xlsx-qRT-PCR-Gene_name
Genes (13): CDK2AP2, COL12A1, COL6A1, COL6A2, COL6A3, DPT, GAPDH, ID1, LUM, NDUFB6, NFKBIA, PIK3CD, SYPL2

Column: mmc11.xlsx-Cluster_analysis-Unnamed_1
Genes (137): ACKR1, ACTG2, ADAMTS1, ALKAL2, AOX1, APOLD1, ARHGAP44, ARHGEF1, ARL4A, ASCL1, ASIC1, AWAT1, B4GALNT4, BEST4, C1QL1, CACNA1I, CACNG3, CAPN8, CASKIN2, CCM2L, CD24, CDH10, CEBPD, CFAP221, CFTR, CHAC1, CHST1, CLCF1, CLDN19, CNTN2, COMMD4, CPA6, CPB1, CRYBG2, CSMD1, CSRP1, CTNNA3, CYP1A1, CYP26A1, DEPDC7, DISP3, DOC2B, DRD1, ENTREP3, EVX1, FKBP5, FOXL1, FRMD5, FRMPD3, FSCN2, GADD45G, GALNTL6, GATA6, GFAP, GJA3, GJB1, GLDN, GPR37L1, GRIK3, GTPBP3, HEPACAM, HHIP, HS3ST1, IL11RA, IL17D, INPP5J, ISYNA1, KCNAB1, KCNC4, KCNE3, KLHDC1, KRT18, LRFN3, LRRTM4, LSM10, LURAP1L, MAEL, MAPK13, MDGA2, MGP, MPND, MST1R, MSX1, MYL4, NCALD, NEBL, NFKBIA, NFKBIZ, NKAIN2, NKAIN3, NLGN3, NMNAT1, NR4A1, NRIP3, NXPH2, OPN3, OPN5, OXTR, PAOX, PAPPA2, PDIA2, PDK4, PIP5K1A, PLP1, PPP1R1B, PTPRR, RASGEF1C, RD3L, RGS16, RHAG, RSPO2, RSPO3, SEC16B, SERPINC1, SFRP5, SHCBP1, SHE, SHISAL2A, SLC7A10, SLCO2A1, SNPH, SOX8, SSTR2, STXBP5L, SYN3, TAAR1, TAGLN, TIMM13, TMEM130, TMEM255B, TNFRSF6B, TRABD2B, TRARG1, TULP1, UTS2R, VIT, ZBTB32

Column: mmc11.xlsx-Cluster_analysis-Unnamed_4
Genes (199): ABCG1, ABCG4, ACOD1, ADAMTS18, ADORA2B, AICDA, ANGPT1, ARHGAP19, ASIP, ASPM, ATP7B, AURKA, BEST1, BHLHE23, BLK, BLM, BRCA1, BUB1, BUB1B, CALB1, CCNA2, CCNB1, CCNB3, CCR7, CD1C, CD28, CD300LG, CD72, CD79B, CD8B2, CDC45, CDC7, CDCA7, CDK1, CENPE, CENPI, CENPO, CENPQ, CIT, CKAP2, CKS1B, CLMN, CLSPN, CNGA3, CR1, CRHBP, CSF3R, CSK, CXCR5, CYBB, CYFIP2, DCLK2, DENND1B, DIAPH3, DIRAS2, DNA2, DNAAF11, DNAH1, DNASE1L3, E2F2, ECT2, ERCC6L, ERO1B, FBXO39, FLT3, FOXM1, GABRG1, GALNT6, GDPD4, GINS2, GMNN, GMPR2, GPR174, GPR55, GSDMA, GTSE1, H1-0, HASPIN, HAVCR1, HCLS1, HELLS, HJURP, HMMR, HVCN1, IGF2BP1, IGF2BP3, IKZF1, IKZF3, IL1R2, IL21, IL21R, INCENP, IRAG2, IRF4, ITGB2, ITK, KCNA3, KIF15, KIF20A, KIF20B, KIF23, KIF4B, KNL1, KNSTRN, KNTC1, KPNA2, LAG3, LAMB4, LAMC3, LAMP3, LAPTM5, LCK, LIN28B, LMNB1, LPXN, MASP1, MCF2L2, MCM3, MELK, METTL24, MINDY4B, MLKL, MMP7, MTFR2, MYBL1, MYBL2, NCAPD3, NCAPG2, NCAPH, NCKAP1L, NEK2, NELL2, NEUROD6, NMRK2, NTSR1, NUF2, NUP210, NUSAP1, P2RX5, P2RY8, PALM2AKAP2, PAM16, PASK, PAX5, PBK, PDCD1, PDCD1LG2, PIGR, PIK3AP1, PIK3CD, PIMREG, PLK1, PLTP, POU2AF1, PRKCQ, PTPRO, PTTG2, RACGAP1, RASSF5, RGS20, RHOG, RNF213, RRM2, RUNX3, S100A12, SASH3, SEPTIN2, SGO1, SH2D2A, SLAMF1, SLC12A5, SLC2A6, SMC2, ST8SIA1, STAT4, SYK, SYNGR3, TASL, TBX21, TCF7, THEMIS, TIMD4, TK1, TLL2, TNFRSF13C, TNFRSF18, TOP2A, TOX, TPX2, TRPA1, UBASH3A, UHRF1, VAMP2, WDFY4, WDHD1, WEE2, WIPF1, ZAP70, ZNF831

Column: mmc11.xlsx-Cluster_analysis-Unnamed_7
Genes (222): ABRA, ACTC1, ACTN2, ADH6, AGBL1, AK1, ALDH1L2, ALKBH5, ALPK2, AMPD1, ANAPC11, ANKRD1, ANKRD2, ANKRD39, ANO8, APLN, APOBEC2, ARX, ASB10, ASB12, ASB15, ASB4, AVPI1, BBS5, BEST3, C1QTNF12, C22orf39, C4orf46, C4orf54, CACNA1S, CACNG1, CAMK2A, CAPN3, CARNS1, CASQ1, CASQ2, CAV3, CCN3, CCNO, CDC6, CDH15, CDK2AP2, CETP, CHCHD2, CHRNA1, CHRND, CHRNG, CKMT2, CLCN1, COPS9, CORO6, COX14, COX6A1, CSRP3, CUTA, DHRS7C, DNAJC30, DUSP26, DUSP29, EEF1A2, ESYT1, FBP2, FERMT3, FGF13, FHL1, GADD45GIP1, GOLGA7B, GOLPH3L, GPA33, GPD1, GPR61, H1-10, H3C10, HEBP2, HELT, HHATL, HYAL3, ID1, IER5, IMP3, INSYN1, IP6K3, ISL1, ISL2, ITGB1BP2, ITGB7, JPH1, KBTBD12, KCNH6, KCNJ11, KCNN1, KLHL30, KLHL31, KLHL34, KY, LBX2, LDB3, LECT2, LEUTX, LMOD2, LMOD3, LRFN1, LRRC2, LRRC20, LRRC30, MB, MEA1, MFRP, MLF1, MPC2, MSC, MXD3, MYBPC1, MYBPC2, MYBPHL, MYF5, MYF6, MYH7B, MYL1, MYL10, MYL11, MYL2, MYL3, MYLK2, MYLK4, MYOD1, MYOM1, MYOM2, MYOM3, MYOZ1, MYOZ2, MYPN, NAB2, NDUFAF3, NDUFB5, NDUFB6, NEB, NELL1, NEXN, NPS, NRG3, NT5C1A, NUDT1, NUDT16L1, OBSCN, OBSL1, OTP, PAX7, PCYT1B, PFKFB1, PFKM, PGLS, PITX2, PLS1, PNMT, POLD4, POPDC3, PPP1R1A, PPP1R3A, PROC, PROKR1, PRR33, PRRT3, PSMC3IP, PTRHD1, PURA, RAPSN, RBIS, RBM14, RBM24, RILPL2, RLN3, RPL3L, RPS28, RRS1, RSPH14, RYR3, SCN4A, SDF2, SF3B5, SGCA, SH3BGR, SHISA4, SLC25A4, SLC61A1, SLN, SMPX, SMTNL2, SNTA1, SPRN, SPTB, SRL, STAC3, STYXL2, SYNPO2L, SYPL2, TCAP, TGFB1, TMEM127, TMEM182, TMOD1, TMPPE, TNNC1, TNNC2, TNNI1, TNNI2, TNNT3, TRDN, TRIM54, TRIM55, TRIM63, UCP3, UFC1, UNC45B, USP13, VGLL2, WIPF2, XIRP1, XPNPEP2, YIPF7, ZNF106, ZNF503

Column: mmc11.xlsx-Cluster_analysis-Unnamed_10
Genes (60): ANKRD33B, BHLHE41, C1QL4, CALHM6, CARMIL2, CCL17, CCL19, CD38, CD5, CD6, CDCA3, CHRNA4, CPNE7, CXCL13, DAPP1, DNAJB13, DPYS, EYA1, FCHO1, FJX1, FSHR, GLIPR1, GRAPL, HMCES, HPD, HSPB2, HTATIP2, IFI6, IFIT5, IL4I1, IQCC, IQGAP3, IRF5, ISLR2, KIFC1, LIMD2, LY96, MAFA, MGAT4D, MX1, MZB1, OASL, OTUD7A, PATL2, PLAC8L1, PLD4, PROB1, RIMS4, RNF208, SLBP, SMYD1, SP5, SP9, TBXT, THEM4, TNNI3K, TRAF3IP3, TXLNB, TYMS, UBE2U

Column: mmc11.xlsx-Cluster_analysis-Unnamed_13
Genes (33): AKR1D1, ATP6V0D2, CFAP58, CHST8, CIMIP5, CRACDL, CYP3A5, FBXO15, FGF1, GABRA2, GFRA2, GPR139, GRP, HGF, IGFBP5, KIZ, KRT40, KRT6A, LYG2, MYL9, ORMDL1, PCP4, PHEX, POMC, RASD1, RBM20, RGS11, RHBDL3, SCG2, STRA8, TEN1, VSIG1, VSX1

Column: mmc11.xlsx-Cluster_analysis-Unnamed_16
Genes (14): ADRA2C, BCO2, COCH, COL20A1, CYTL1, DNAAF2, MMP13, ODF1, OMD, ONECUT3, PNOC, SPON1, SPON2, TMEM200C

Column: mmc11.xlsx-Cluster_analysis-Unnamed_19
Genes (26): ACAN, CFAP100, COL28A1, DCTN1, DOK6, GREM1, HORMAD2, HTR2B, IL5RA, KIF27, LAMTOR1, LRRC39, LUM, MSTN, NOX3, PARPBP, PDPN, PI15, PRSS12, PTX3, SATB2, SHISAL1, SIM2, ST8SIA6, THBS2, UPK1B

Column: mmc11.xlsx-Cluster_analysis-Unnamed_22
Genes (106): ADAMTS4, ADAT1, ADGRF4, ADIRF, AIRIM, AK5, APC2, APCDD1L, APLNR, AQP4, AVP, BAALC, BAG3, BCAS1, BOLA3, BRINP2, BSPRY, C1QTNF3, CABP2, CAP2, CCDC152, CCDC28B, CENATAC, CHCHD10, CKMT1B, CMTM8, CNKSR1, CNTF, COL4A3, COL9A1, CRHR2, CUX2, DDIT4, DHH, DMRT2, DRP2, ELOVL2, EMID1, ERMN, FABP4, FAM110D, FAM193B, FGG, FHDC1, GADD45B, GHRL, GLI1, GRIK4, HOGA1, HOXD3, HPDL, HPX, HS3ST6, ID4, IRX4, JUND, KCNG4, KLF4, KLHDC8B, KRT222, LMTK1, LNX1, MPZ, MT-CO2, NAALAD2, NMB, NOS3, NPW, NRG1, NRG2, PCBP4, PDZD7, PEX19, PLCD4, PLLP, PPP1R1C, PRDM16, PROCR, RASA4B, RBPJL, RFX2, RPUSD3, SBK1, SEMA3B, SEMA6C, SEPTIN3, SERPINB11, SERPINB5, SH2D4A, SLC22A31, SNCA, SNX21, SORBS3, SPTBN2, SRA1, SSX2IP, STMN3, SYT12, TCF15, TIMM10, TMEM74, TPPP3, VPS9D1, WDR31, WNT6, ZBTB7C

Column: mmc11.xlsx-Cluster_analysis-Unnamed_25
Genes (106): ACBD4, AMT, ANKRD13D, ATG9B, ATP5F1D, BARX1, BARX2, BLOC1S1, BTC, C12orf57, CC2D1A, CCDC142, CCDC60, CELSR2, CFAP57, CISD3, CLCN2, CLEC14A, COA3, COL4A4, CYB561D2, DES, DUSP23, EFCAB10, EXOSC1, FAM110A, FAM43A, FGFBP1, FMC1, FOXD3, GCSH, H3C10, HCN4, HIGD2A, HK3, HRH3, HSPB1, HSPB7, HSPB8, KPTN, LDHD, LIPT2, MAPK8IP1, MCRIP2, METTL27, MID1IP1, MLIP, MLLT11, MRPL32, MTERF4, MUSTN1, NANOS1, NDUFA2, NDUFB2, NDUFS5, NEDD8, NFKBIB, NR1D1, NR4A2, OPA3, OVCA2, PADI3, PIGBOS1, PLA2G3, POP5, PPOX, PPP1R14C, PREB, PRLH, PTGDR, PTPMT1, RASL11A, RASSF1, RGL2, RHO, RPS27A, RSAD1, S100A1, SCN2B, SERF2, SIVA1, SLC35F2, SNRNP25, SVBP, TBX22, TIMM10B, TJP3, TMEM109, TMEM132A, TMEM158, TMOD4, TMPRSS7, TNFRSF10B, TNNT2, TPM2, TYSND1, UBTD1, UPP2, UQCC5, VCAM1, VPS37D, VSTM2L, WBP1, ZNF385A, ZNF593, ZNHIT3

Column: mmc11.xlsx-Cluster_analysis-Unnamed_28
Genes (80): ACSBG1, ADAM12, ADAMTS17, ALX4, ANGPTL7, ATP13A4, ATP6V1C2, AXDND1, BGN, CALCR, CDCA2, CEP55, COL12A1, COL6A1, COL6A2, COL6A3, CRYBB3, CTSB, CXCL14, CXCR1, CYP2C18, CYSLTR2, DCDC2, DIO2, DNAI3, DOCK3, DSCAM, EML5, ESR1, GABBR2, GABRA5, GDA, GLIS3, GPC3, GPR141, GUCY1A2, GUSB, HAPLN1, HOMER1, HTR1F, IL17REL, IL18, KIF14, LACTBL1, LPAR3, LRRC52, MCOLN3, MXRA5, MYO16, NDC80, NDP, NID1, PA2G4, PIPOX, PLEKHH1, PPEF1, PPM1H, PRC1, RBM46, RFESD, RNF144A, SCARA3, SCG5, SLAIN1, SLC11A1, SLC38A11, SLC46A3, SLC4A8, SMPD3, SPRY4, SRD5A2, STAC, SYTL5, THBS4, TMEM26, TMEM45B, TRPC6, VSTM4, VWDE, WNT9A
